Paper: PMC3852288
Gene lists read by software from the paper's tables and supplementary files (Rummagene). Names were converted to human gene symbols, whatever the organism studied; row order is not kept.

Column: 2041-1480-4-17.nxml--Patient
Caption: patients covering all the combinations of “True”, “False” or “Unknown” for the inclusion criterion I**1**  Differences between the logical evaluation of the criteria conjunction and the correct inclusion decision when only a portion of the necessary information is known: evaluation of equation4and correct inclusion decision for all the possible values ofI1 andE1, with possibly unknown informationp0p1p2p3p4p5p6p7p8
Genes (3): EXOSC2 EXOSC9 EXOSC10
